Paper: PMC11578481 (part 1 of 2)
Source: Rummagene, which extracts columns of genes from supplementary tables. Genes are given as human symbols even where the study used another organism, and not in the table's order.

Column: pcbi.1012468.s005.csv--exonic_selPct05
Genes (936): A2ML1, A4GALT, AADACL3, AADACL4, AARS2, ABCA12, ABCA7, ABCC12, ABCC5, ABHD17A, ACACB, ACOT4, ACOT9, ACSF2, ADA, ADAM18, ADAMTS13, ADAMTSL1, ADGRA2, ADGRB2, ADGRG2, ADGRG4, ADM, AFF2, AFG2A, AGAP6, AGTR2, AHCTF1, AIMP1, AKAP4, AKAP5, AKAP7, AKR1B1, ALDOB, ALG13, AMACR, AMBN, AMER1, AMOT, AMZ1, ANAPC1, ANAPC13, ANK1, ANKK1, ANKLE1, ANKRD22, ANKRD28, ANKRD30B, ANKS3, AP1S2, AP5M1, APOB, APOBEC2, APOOL, AR, ARHGAP36, ARHGAP4, ARHGAP40, ARHGEF6, ARL5C, ARMCX4, ARMCX5, ARSF, ARSH, ASB12, ASB18, ASCC1, ASXL1, ATG4D, ATOH7, ATP11C, ATP2B3, ATP6V0D2, ATP6V1G3, ATP7A, ATRX, ATXN2L, AVEN, B3GALNT1, B4GALNT4, BANK1, BAZ1B, BBS12, BCL2L11, BCLAF3, BCOR, BCORL1, BEST1, BET1L, BEX4, BGN, BIN1, BIRC7, BLID, BMP15, BRD2, BRD9, BRMS1L, BRWD3, BTBD8, BTK, BUD13, C10orf120, C14orf180, C1QA, C1QTNF12, C1orf116, C20orf141, C4orf54, C5orf63, CA1, CABP5, CACNA1F, CACNA1I, CACNA2D2, CADPS, CADPS2, CAPN5, CAPN6, CAPS, CASP12, CASP5, CASQ1, CATSPERD, CCDC116, CCDC158, CCDC170, CCDC60, CCDC74B, CCDC90B, CCER1, CCL27, CCNB3, CCNF, CCNH, CCNO, CD4, CD58, CD99L2, CDC37, CDCA7, CDH19, CDK4, CDKL5, CDON, CDRT4, CEBPE, CEP170, CEP43, CFAP100, CFAP107, CFAP410, CFAP47, CFAP61, CFAP91, CHD7, CHRM5, CHRNA5, CHST1, CHST12, CHST7, CHST8, CLCNKB, CLDND2, CLEC1B, CLEC4C, CLEC4F, CLEC6A, CLIC6, CLIP1, CLIP4, CMTM4, CNGB1, CNKSR2, CNST, CNTNAP2, COBL, COG8, COL21A1, COL4A4, COL4A5, COL4A6, COPZ2, CORO2A, CPA2, CPT1C, CRACD, CRACDL, CRX, CSTB, CT47B1, CTH, CXorf66, CYB5R4, CYP2D6, CYP4B1, CYP4F22, CYP8B1, CYSLTR1, DACH2, DAOA, DCAF4L2, DCAF8L1, DCLRE1A, DCPS, DDX19B, DDX31, DDX41, DDX49, DDX53, DENND4C, DGAT2L6, DGKK, DGKZ, DIP2A, DIS3L2, DISP2, DISP3, DLGAP3, DLX6, DMC1, DMD, DMGDH, DMTF1, DNAH14, DNAH9, DNAJC12, DNASE1L1, DOCK11, DOCK9, DPP3, DPPA2, DRC12, DRD5, DRP2, DUSP15, DUXA, DYNC2LI1, DZIP1, ECRG4, ECT2L, EEF1D, EFCAB12, EFCAB7, EFHC2, EGF, EHHADH, EID2, EID2B, EIF2A, ELF4, EMB, EME1, EP300, EPB41L1, EPX, ERCC2, ERCC6L, ERICH3, ERICH6, ERICH6B, ETV1, EXPH5, EXTL1, F8, FAAH2, FAM120C, FAM124A, FAM217A, FAM47B, FANCB, FANCD2OS, FBRS, FBXO2, FCN1, FCRL6, FCRLA, FERRY3, FGD1, FGFR3, FHAD1, FKBP15, FLNA, FOLH1, FOXC1, FOXL2NB, FOXO4, FOXR1, FOXR2, FOXRED2, FRAS1, FREM2, FREM3, FRMPD2, FRMPD3, FRMPD4, FSTL5, FTMT, G6PD, GAB3, GABRE, GABRQ, GALNT3, GATA6, GCM2, GDF11, GDPD2, GDPGP1, GFM1, GIMAP7, GJA4, GJB3, GJC3, GLG1, GLP2R, GLS2, GNAS, GPATCH2L, GPATCH4, GPBP1L1, GPC4, GPKOW, GPR101, GPR135, GPR153, GPR173, GPR34, GPR50, GPR55, GPRASP1, GPRIN3, GPX4, GRIA3, GRIA4, GRIK4, GRIN3B, GRIP1, GRIPAP1, GSC, GSPT2, GSX1, GTF3C1, GTPBP2, GUCY2F, H2BW1, HAPLN2, HAUS6, HAUS7, HCFC1, HCN2, HDAC6, HDHD5, HDX, HEATR1, HEATR4, HELQ, HEMK2, HEPH, HERC6, HIC2, HLA-DPA1, HNF4A, HOATZ, HOMER2, HS3ST5, HS6ST2, HTATSF1, HTR1E, HTR2A, HTR2B, HTR3A, HTR4, HUWE1, HYOU1, HYPK, IBA57, IDH1, IFIT2, IGLON5, IGSF1, IGSF21, IL17RC, IL18BP, IL6ST, IMMP2L, INCENP, INO80E, IQCF2, IQSEC2, IRAG2, IRAK1, IRS4, ISM2, ITGB1, ITIH6, ITPRID2, IVL, IWS1, IYD, IZUMO3, JPH1, KAT2A, KATNB1, KCND1, KCNIP3, KCNK7, KDM4E, KIAA0513, KIAA0753, KIAA1210, KIF22, KIF25, KLHL31, KLHL34, KLHL4, KLLN, KLRC3, KMT2D, KRABD2, KRT7, KRTAP10-9, KRTAP13-1, KRTAP4-1, KYAT1, L1CAM, L3HYPDH, LAMA2, LAMP2, LARP6, LCE3A, LEKR1, LEMD1, LEP, LGI4, LHX5, LILRB3, LIM2, LINS1, LIPE, LLGL1, LMF1, LMO2, LMOD3, LRCH2, LRRC24, LRRC3, LRRC38, LRRC75B, LTN1, LXN, LY86, MAEL, MAGEA3, MAGEB16, MAGEB17, MAGEB2, MAGEC3, MAGED1, MAGED2, MAGEE1, MAGEE2, MAGI1, MAGIX, MALRD1, MAMLD1, MAN2B2, MAP10, MAP1A, MAP3K15, MAP3K4, MAP7D2, MAP7D3, MAPRE2, MAST2, MATN4, MC4R, MCEMP1, MCF2, MCF2L2, MCMDC2, MEA1, MECP2, MED12, MED14, MED23, MEI1, METTL24, MEX3C, MFSD2B, MIF4GD, MISO1, MLH3, MMP11, MMP8, MMRN2, MNMIP1, MORC4, MORN1, MOSPD2, MOV10L1, MPZL3, MRPS28, MRTFB, MS4A2, MSTN, MTCL3, MTMR8, MXRA5, MYBL2, MYCBP2, MYCBPAP, NAA10, NAA38, NAAA, NACAD, NALF2, NANOS1, NAP1L2, NECTIN1, NEFM, NEXMIF, NFAM1, NHS, NINL, NKRF, NLGN3, NOA1, NOAZFP, NOSTRIN, NOTUM, NOX1, NPFF, NPVF, NRG4, NRK, NUDT12, NUP37, NUP85, NWD1, NXNL1, OARD1, ODAD3, OMA1, OPHN1, OR10R2, OR10S1, OR10T2, OR10Z1, OR12D2, OR13A1, OR13F1, OR13G1, OR14A16, OR1L3, OR2AP1, OR2G3, OR2G6, OR2W3, OR2Y1, OR4A47, OR4D5, OR4D6, OR4K5, OR4S2, OR51E1, OR56B1, OR5B21, OR5H15, OR6A2, OR6K3, OR6P1, OR6V1, OR7G2, OR7G3, OR8B12, OR8D4, ORC4, OTOG, OTUD5, OTULIN, OVOL1, OXGR1, P2RY4, P2RY6, P3H4, PABIR2, PABIR3, PADI3, PAK1IP1, PALMD, PANX1, PARP15, PASD1, PCBP4, PCDH19, PCSK5, PCSK6, PCSK9, PDE7A, PDS5B, PDX1, PDZD4, PDZRN3, PFKFB1, PGAM1, PHETA2, PHF8, PHKA1, PHKA2, PIF1, PIGP, PIH1D2, PIK3C2B, PINX1, PIP, PJA1, PKD1, PKD1L2, PKHD1L1, PLA1A, PLA2G4E, PLAAT5, PLD6, PLEKHN1, PLIN4, PLPPR4, PLS3, PLXNA3, PLXNB3, PNMA3, PNMA5, PNPLA3, PNPLA7, POLA1, POLR1B, POLR1E, POLR3GL, POLRMT, POM121L12, PORCN, PPP1R1A, PPP1R3A, PPP1R3F, PPP3CC, PRICKLE3, PRND, PROK1, PRPF40A, PRPF8, PRR16, PRR23C, PRRG3, PRUNE1, PRUNE2, PTCHD3, PTCHD4, PTDSS1, PTGES, PTGES3L, PTGFRN, PTGS2, PTK7, PTPRJ, PTPRO, PTTG1, PTX3, PTX4, PWWP3B, PXDNL, PYGL, QRICH1, RAB11FIP1, RAB3GAP2, RAB41, RAB44, RABL2A, RADX, RAI1, RAI2, RAMP3, RASSF5, RAVER1, RBBP8NL, RBFA, RBM47, RBM4B, RBMXL3, RBP5, RELN, REN, REPS2, RESF1, RETNLB, RFNG, RFX8, RGN, RGS13, RHBDL3, RIN2, RNF128, RNF169, RNF217, RPF2, RPL28, RPS3, RPUSD1, RRP1B, RSBN1L, RTL3, RTL4, RTL5, RTL9, RTP5, S100A5, S100A8, SAAL1, SACK1C, SAGE1, SAMD9L, SARS2, SATL1, SCARA3, SCLY, SCRN2, SDR9C7, SELENOK, SELENOO, SELENOS, SERPINA7, SFSWAP, SGSH, SH2D3A, SH2D4B, SH3KBP1, SH3PXD2B, SHF, SHISA7, SHLD3, SHQ1, SHROOM2, SHROOM4, SIK3, SLAMF9, SLC11A2, SLC16A2, SLC23A3, SLC25A14, SLC25A43, SLC25A45, SLC26A11, SLC26A3, SLC27A4, SLC29A1, SLC35A3, SLC35D4, SLC35F2, SLC35G4, SLC37A2, SLC6A14, SLFN5, SLIT1, SLITRK2, SMARCA1, SMIM8, SNRPB, SOST, SOWAHD, SOX3, SPEGNB, SPEN, SPINK5, SPTAN1, SRPK3, SRPX, SRPX2, ST3GAL5, STAB1, STARD8, STAT6, STEAP1B, STEAP4, STX6, SUGP2, SULT1B1, SULT1C3, SULT2A1, SURF1, SYCE1, SYNE3, SYNPO2, SYT4, SYTL4, TAAR2, TAB3, TAC3, TAF1, TAF1C, TAF7L, TANGO2, TAP2, TARS1, TBC1D26, TBC1D31, TBC1D8B, TBX22, TCEAL4, TDRP, TEAD3, TENM1, TEX11, TEX13A, TEX44, THBS2, THOC2, TIMCC, TIMD4, TJP2, TKTL1, TLCD3B, TLR7, TLR8, TMEM120B, TMEM130, TMEM164, TMEM201, TMEM210, TMEM232, TMEM25, TMEM255A, TMEM278, TMEM45B, TMLHE, TMPRSS13, TMPRSS2, TNFRSF13B, TNFRSF25, TNNI3, TNRC18, TOP3A, TPD52, TRAPPC14, TRAPPC4, TRAPPC8, TREM1, TRERF1, TREX2, TRIM22, TRIM69, TRMT10B, TRMU, TRO, TRPC5, TRPM4, TSNAXIP1, TSPYL2, TSPYL6, TTC16, TTC23L, TTC24, TTC29, TTF1, TTLL4, TVP23C, TYW3, UBA1, UBAP1, UBE2U, UNC93A, UPF1, UPK2, UQCC1, USP11, USP26, USP50, USP9X, UTP14C, UTP15, UTP18, UTP23, UTS2B, VGLL1, VMA12, VMA22, VPS72, VSIG1, VSIG4, VWA5B1, VWDE, WDR93, WFDC3, WFDC9, WNK3, WNK4, WTIP, WWC3, XAF1, XPNPEP2, ZC3H11A, ZC3H12B, ZC3H12D, ZFP3, ZFP90, ZFX, ZIM2, ZMAT1, ZMYM1, ZMYM3, ZNF107, ZNF157, ZNF182, ZNF185, ZNF221, ZNF266, ZNF275, ZNF280C, ZNF281, ZNF335, ZNF358, ZNF41, ZNF468, ZNF469, ZNF599, ZNF614, ZNF616, ZNF628, ZNF630, ZNF750, ZNF804B, ZNF808, ZNF843, ZNF860, ZNF98, ZNHIT3, ZPBP2, ZSWIM4, ZSWIM8

Column: pcbi.1012468.s005.csv--exonic_selFwe043
Genes (70): ADGRG4, AFF2, AFG2A, AP1S2, AP5M1, ARMCX4, ATP7A, BCORL1, BIRC7, CACNA1F, CACNA2D2, CCDC116, CLEC4F, CLIP4, COL4A4, CTH, CYP4B1, CYP4F22, DGKK, DMD, EID2, EP300, FAAH2, FLNA, FRMPD3, GATA6, GDPGP1, GPRASP1, HTR2B, HUWE1, ITIH6, KIAA1210, KIF25, MAGEB16, MAP3K15, MCF2, MED12, NAAA, NAP1L2, NFAM1, NHS, OMA1, OVOL1, PABIR3, PHKA1, PIGP, PIH1D2, PJA1, PKD1, PLXNA3, PLXNB3, PTCHD4, RAI1, RBMXL3, RNF128, RTL9, SATL1, STARD8, SULT2A1, TBC1D8B, TENM1, TMEM130, TMEM210, TMLHE, TRMU, TRO, TSPYL2, UTP15, VMA12, WWC3

Column: pcbi.1012468.s005.csv--PTV_selectPct02
Genes (323): ACACB, ACOT13, ACSM5, ADAMTS4, ADGRF3, ADHFE1, ADNP, AGAP6, AHNAK2, AKNA, ALPK3, AMACR, ANAPC4, ANKK1, ANKRD30B, AP1S2, APOBEC3H, ARMC2, ASB6, ASTL, ATE1, ATP8B4, ATP9B, ATPAF1, BCKDHA, BCL2L11, BECN2, BFSP2, BICDL2, BOLL, BOP1, BPIFB4, BRWD1, C11orf21, C16orf95, C19orf25, C1orf141, C1orf56, C20orf141, C2CD3, C2orf80, C4orf17, C4orf33, C5orf63, C8orf89, CA13, CANT1, CCDC180, CCDC74B, CD33, CEACAM4, CEP104, CEP192, CFAP141, CFAP46, CHIT1, CHMP2B, CIMAP2, CIMIP6, CKAP2L, CLEC1B, CNDP1, CNGB3, CNPY1, COL16A1, COL28A1, COL4A3, COL7A1, CPA1, CPNE7, CPXM1, CRIP3, CRYGN, CYP2B6, CYP4F3, DBX2, DDX11, DDX49, DDX60, DEPDC7, DERL3, DHRS1, DLC1, DLL3, DMAC2, DNAH10, DNAJC24, DPP7, DRC12, DUXA, DYDC2, EGFLAM, EIF3C, EPHB2, EPS8L1, EPX, ESYT3, EXPH5, FAAH2, FAM117B, FAM13A, FAM178B, FAM180B, FAM221A, FAM25G, FAM53A, FASTKD4, FAT2, FBXO27, FBXO36, FBXO4, FDFT1, FECH, FER1L5, FETUB, FMNL2, FMO2, FOCAD, FOXD4L5, FRMD4B, GASK1A, GIMAP4, GJB7, GOPC, GPATCH2L, GPR135, GRK1, GSDME, GSTP1, GUCY2F, HASPIN, HAUS6, HEPACAM2, HHIPL2, HNRNPCL1, HOXA1, HP, HPR, HSPBAP1, HTR3C, IGFL4, IGHMBP2, IL17RC, IL36R, IMMP2L, INMT, IRAG2, KALRN, KBTBD7, KCNA10, KCNK17, KIF21A, KLHDC4, KLRC3, KLRG2, KPTN, KRT32, KRTAP13-1, KRTAP19-3, KRTAP29-1, LCE4A, LNX1, LRTM3, LTB4R2, LTBP2, MAGEB16, MAP3K15, MAPK12, MAPRE2, MFSD6L, MGMT, MIEN1, MIIP, MITF, MMP10, MMP9, MPDZ, MTNAP1, MTTP, MVB12A, MYCBP2, NAAA, NFU1, NLRC4, NOD2, NOX1, NPVF, NSUN6, NT5C, NUP155, NUP93, OARD1, OCRL, OGFOD3, OPLAH, OR10G3, OR11G2, OR4A47, OR4B1, OR4C15, OR52A1, OR52R1, OR5D16, OR5H15, OR7G3, OR8D4, OTOF, OXGR1, PCDHA12, PCDHB13, PCNT, PDE1C, PDZK1IP1, PGPEP1L, PHF19, PIEZO1, PIP5KL1, PKD1L3, PKDREJ, PKN1, PLEKHB1, PLK5, POMT2, POTEC, PPFIBP1, PRDX1, PRPF40A, PRR36, PRRT3, PTGDR, PTPN12, PWWP3A, PXMP2, RAB3GAP2, RASGRP2, RBM19, RBM28, RELT, RGS6, RHBDF1, RIN2, RNF128, RNF213, RTL3, SBSPON, SCN2A, SEC14L4, SELENON, SEMA3C, SERPINA9, SERPINF1, SETDB1, SLC10A1, SLC10A7, SLC16A8, SLC25A34, SLC30A7, SLC35D1, SLC35G3, SLC4A4, SLC6A13, SLC7A13, SMARCA2, SMARCE1, SMCHD1, SNX21, SOWAHB, SPATA31H1, SPATA45, STAB2, STAG3, SUCLG2, SUMF2, SYNE1, SYNE4, SYNM, SYPL2, TBC1D9, TDRD12, TEX22, TIMD4, TLCD3B, TMEM82, TMPRSS3, TNFRSF13B, TOX2, TRAF5, TREM2, TRIM65, TRPM8, TSBP1, TTC23L, TTN, TUBA3E, TUSC3, TVP23C, TXNDC8, UBASH3A, UBXN10, UMODL1, USP50, USP6NL, UVSSA, VPS8, VPS9D1, WIF1, XPNPEP2, ZNF10, ZNF208, ZNF229, ZNF439, ZNF547, ZNF551, ZNF566, ZNF678, ZNF681, ZNF790, ZNF90, ZNF93, ZNF98, ZNG1E, ZNHIT3, ZYG11B

Column: pcbi.1012468.s005.csv--PTV_MisA_selectPct02
Genes (344): ABCA13, ACBD7, ACD, ACP4, ACSM5, ADARB2, ADGB, ADGRF3, ADGRF4, ADNP, AGAP6, AGPAT2, AIP, AKT2, AMIGO1, ANAPC4, ANKK1, ANKRD17, ANKRD30B, AOC2, AOC3, AP1G1, AP1S2, APOBEC3H, ASAH1, ASB18, ASTL, ATE1, ATP8B4, B9D1, BAAT, BCL11B, BCL2L11, BECN2, BEST2, BOP1, BRAP, BRWD3, C11orf21, C19orf25, C1orf141, C1orf56, C20orf141, C2CD3, C2orf80, C4orf17, C4orf33, C5orf63, C8orf89, CA13, CABP1, CAV1, CCDC74B, CCNI2, CCNT2, CD33, CDHR5, CDKL4, CEACAM4, CEP104, CEP192, CEP72, CEPT1, CFAP141, CFAP46, CHIT1, CHMP2B, CIMAP2, CIMIP6, CLEC1B, CMTM8, CMTR1, CNDP1, CNGB3, CNPY1, COL16A1, COL28A1, COL4A3, COL6A2, CPNE7, CRABP2, CREBRF, CRLS1, CRYBG2, CRYGN, CSN1S1, CSRNP3, CTU1, CYP2B6, CYP4F3, DDR1, DDX49, DERL3, DES, DLC1, DMAC2, DNAH10, DNAJC1, DPP7, DPYSL2, DRC12, DROSHA, DTNBP1, DUXA, DYDC2, DYNAP, EGFLAM, EIF2AK2, EIF3C, ELOVL5, EMC7, EPHB2, EPX, ERN2, EXPH5, FAAH2, FAH, FAM178B, FAM180B, FAM221A, FAM237A, FAN1, FASTKD4, FDFT1, FER1L5, FGF7, FMNL2, FOCAD, FRAT2, FRMD4B, FSCN3, G6PD, GANC, GASK1A, GOLGA6L9, GPATCH2L, GPR135, GSDME, GTPBP2, HDAC10, HEMGN, HS3ST6, HSD11B1L, HSPBAP1, IDH1, IGFBPL1, IL17RC, IMMP2L, INMT, IRAG2, KALRN, KBTBD3, KBTBD6, KLF9, KLRC3, KPTN, KREMEN2, KRT32, KRTAP13-1, KRTAP19-3, KRTAP29-1, KRTAP6-2, LAIR1, LCE4A, LEMD2, LNX1, LRRC4B, LTBP2, LYLDT1, MAGEB16, MAP3K15, MAP3K4, MAPRE2, MBLAC1, MCM7, MED14, MFSD6L, MICU3, MIIP, MISO1, MITF, MMP9, MPP2, MPZL3, MRPS27, MTCL1, MTNAP1, MX2, NAAA, NDE1, NLRC4, NLRP7, NOD2, NOL4, NOTCH3, NPHP4, NPVF, NSUN6, NUP155, OARD1, OGFOD3, OR10G3, OR11G2, OR13D1, OR2A5, OR2M3, OR4A47, OR4B1, OR4C15, OR5D16, OR5H15, OR7G3, OR8D4, OTOF, OXGR1, PAK3, PCDH19, PCDHA11, PCDHAC1, PCNT, PDE1C, PDIK1L, PDZK1IP1, PEX6, PGPEP1L, PHF19, PHF8, PIEZO1, PITHD1, PKDREJ, PKN1, PLEKHB1, PLK5, PLXNB2, POGZ, POMT2, POTEC, PPFIBP1, PPIL6, PRAMEF1, PRDX1, PRPF8, PRSS16, PTGDR, PTPN7, PTPRZ1, PXMP2, RABL2A, RASGRP2, RBM19, RIN2, RPAP1, RPRD2, RSRP1, RTCB, RUSC1, RXRA, SAMD9L, SCN2A, SEC14L4, SEMA3C, SERPINA9, SERPINF1, SETDB1, SH2B2, SHANK3, SHLD2, SIGLEC1, SLC10A7, SLC16A8, SLC17A1, SLC25A42, SLC28A1, SLC30A7, SLC35D1, SLC3A2, SLC4A4, SLC6A13, SLC7A13, SLCO1B1, SMARCA2, SMARCE1, SNRNP200, SOST, SPATA45, SPDYA, STAB2, STAG3, SUCLG2, SYNE1, SYNM, TBC1D8B, TIMD4, TLCD3B, TMEM255B, TNKS2, TNNI1, TOR4A, TREM2, TRIM65, TRPC5, TSPAN19, TTN, TUBA3E, TULP2, TULP3, TVP23C, TXNDC8, UBASH3A, UBXN10, UGT1A4, UMODL1, UPK2, USP50, USP9X, VPS9D1, VWDE, WDTC1, ZBTB20, ZC3HAV1L, ZMPSTE24, ZNF10, ZNF208, ZNF227, ZNF229, ZNF439, ZNF45, ZNF547, ZNF559, ZNF566, ZNF624, ZNF678, ZNF681, ZNF790, ZNF90, ZNF93, ZNF98, ZNG1E, ZNHIT3, ZNRD2, ZRANB3, ZSCAN10, ZSCAN26, ZYG11B

Column: pcbi.1012468.s005.csv--PTV_MisAB_selectPct02
Genes (361): ABCA13, ABCB4, ACSM5, ACTN1, ADCY9, ADGB, ADGRA2, ADGRF3, AGAP6, ANKK1, ANKRD17, ANKRD30B, AP1S2, APBA1, APOBEC3H, ARHGAP17, ARMH3, ASB18, ASTL, ATE1, ATOH7, ATP1B2, ATP2B3, ATP8B4, ATXN2L, BCL11B, BCL2L11, BCL7B, BCORL1, BDH1, BECN2, BMP7, BOP1, BRWD3, BTK, C11orf21, C16orf54, C19orf25, C1QL3, C1orf122, C1orf141, C2CD3, C2orf80, C4orf17, C4orf33, C5orf63, CABLES1, CADPS, CALU, CAPN6, CBFA2T2, CCDC74B, CCNI2, CCNT2, CCR10, CD248, CD4, CD8A, CEACAM4, CEP192, CEP72, CFAP46, CHIT1, CHST1, CIMAP1D, CIMAP2, CIMIP6, CLCN6, CLIC6, CMTM4, CNDP1, CNEP1R1, CNPY1, COL16A1, COL28A1, COL4A3, COL6A2, CPNE7, CRABP2, CREBRF, CRYBG2, CRYGN, CUL4B, CYP2B6, DDR1, DEF6, DERL3, DLC1, DMAC2, DMXL2, DNAH10, DOCK11, DRC12, DRD4, DUT, DUXA, DYDC2, DYNC1H1, EGFLAM, EIF3C, EML5, EPX, ERC2, ERMP1, EXOC3L4, FAAH2, FAM124A, FAM178B, FAM180B, FAM221A, FAM237A, FARSA, FASTKD4, FBXL17, FBXO38, FDFT1, FER1L5, FLNA, FLOT2, FOXRED2, FRAT2, FRMD4B, G6PD, GAB3, GABBR2, GAD1, GAL3ST2, GASK1A, GATA4, GDA, GDF11, GPATCH2L, GPR101, GPR135, GRIK4, GSC, GTPBP2, HCN2, HDAC6, HTR1E, HTR2A, HUWE1, IFRD1, IL17RC, IMMP2L, IQSEC2, IRAG2, IRAK1, IRX4, ITPR2, KALRN, KBTBD6, KCNH5, KCNIP3, KHDRBS1, KICS2, KLHL34, KLHL8, KLK4, KLRC3, KREMEN2, KRT32, KRTAP13-1, KRTAP19-3, KRTAP29-1, LAMB2, LCE4A, LEMD2, LGALSL, LILRB3, LNX1, LONRF3, LPAR5, LRRC24, LRRC25, MAGEB16, MAMSTR, MAP3K15, MAPRE2, MBD1, MDGA2, MED12, MED14, MED23, MFSD6L, MIIP, MITF, MOSPD2, MOV10L1, MPZL3, MRC2, MRPL58, MRPS27, MTCL1, MTNAP1, MX2, MYH7, NAAA, NALF2, NDE1, NDFIP2, NDUFB11, NEK6, NEU1, NFIB, NHS, NISCH, NKAP, NKRF, NKX2-5, NLGN3, NLRC4, NOD2, NOTCH3, NOTUM, NPVF, NRN1, NSUN6, OARD1, OGFOD3, OR10G3, OR11G2, OR13C2, OR13D1, OR2A5, OR4C15, OR5D16, OR5H15, OR7G3, OTOF, OTUD5, OXGR1, PCDH19, PCNT, PDZD4, PEX6, PGPEP1L, PHETA2, PHF8, PIEZO1, PIF1, PIK3C2B, PITHD1, PKDREJ, PLCB4, PMVK, POMT1, PPFIBP1, PPIL6, PPRC1, PRKAG2, PRPF8, PRSS16, PSMB10, PTGER3, PTPN14, PTPRM, PTPRZ1, PXMP2, PYCR2, RAB4B, RABL2A, RADX, RANBP3, RBM19, RBM47, RIN2, RINL, RNF128, RPRD2, RUNDC3A, SCN2A, SCOC, SEC61A2, SERPINA9, SETDB2, SH2B2, SH2D3A, SH3PXD2A, SHC3, SHF, SLC11A2, SLC16A14, SLC16A2, SLC16A8, SLC25A14, SLC25A37, SLC35D1, SLC4A4, SLC6A13, SLC7A13, SLITRK2, SMARCA1, SMARCA2, SMARCC2, SMARCE1, SND1, SNRNP200, SOST, SOWAHD, STAB2, STEAP1B, STS, SUCLG2, SUMO3, SYNE1, SZT2, TAF2, TARBP1, TBKBP1, TCF4, TENM1, TFCP2L1, TJAP1, TMEM176A, TMEM250, TMEM8B, TNFAIP2, TNNI1, TNRC18, TPP2, TREM2, TRIM25, TRIM65, TRPC5, TRRAP, TSPAN19, TTL, TUBA3E, TUFM, TVP23C, UBA1, UBXN10, UMODL1, UNKL, UPK2, USP43, USP50, USP9X, VPS9D1, VWDE, WDR24, WWC3, ZBTB7C, ZC3H12D, ZFP64, ZFPM1, ZNF10, ZNF208, ZNF229, ZNF439, ZNF467, ZNF547, ZNF559, ZNF566, ZNF681, ZNF93, ZNF98, ZNFX1, ZNG1E, ZNHIT3

Column: pcbi.1012468.s005.csv--combined_1489
Genes (1462): A2ML1, A4GALT, AADACL3, AADACL4, AARS2, ABCA12, ABCA13, ABCA7, ABCB4, ABCC12, ABCC5, ABHD17A, ACACB, ACBD7, ACD, ACOT13, ACOT4, ACOT9, ACP4, ACSF2, ACSM5, ACTN1, ADA, ADAM18, ADAMTS13, ADAMTS4, ADAMTSL1, ADARB2, ADCY9, ADGB, ADGRA2, ADGRB2, ADGRF3, ADGRF4, ADGRG2, ADGRG4, ADHFE1, ADM, ADNP, AFF2, AFG2A, AGAP6, AGPAT2, AGTR2, AHCTF1, AHNAK2, AIMP1, AIP, AKAP4, AKAP5, AKAP7, AKNA, AKR1B1, AKT2, ALDOB, ALG13, ALPK3, AMACR, AMBN, AMER1, AMIGO1, AMOT, AMZ1, ANAPC1, ANAPC13, ANAPC4, ANK1, ANKK1, ANKLE1, ANKRD17, ANKRD22, ANKRD28, ANKRD30B, ANKS3, AOC2, AOC3, AP1G1, AP1S2, AP5M1, APBA1, APOB, APOBEC2, APOBEC3H, APOOL, AR, ARHGAP17, ARHGAP36, ARHGAP4, ARHGAP40, ARHGEF6, ARL5C, ARMC2, ARMCX4, ARMCX5, ARMH3, ARSF, ARSH, ASAH1, ASB12, ASB18, ASB6, ASCC1, ASTL, ASXL1, ATE1, ATG4D, ATOH7, ATP11C, ATP1B2, ATP2B3, ATP6V0D2, ATP6V1G3, ATP7A, ATP8B4, ATP9B, ATPAF1, ATRX, ATXN2L, AVEN, B3GALNT1, B4GALNT4, B9D1, BAAT, BANK1, BAZ1B, BBS12, BCKDHA, BCL11B, BCL2L11, BCL7B, BCLAF3, BCOR, BCORL1, BDH1, BECN2, BEST1, BEST2, BET1L, BEX4, BFSP2, BGN, BICDL2, BIN1, BIRC7, BLID, BMP15, BMP7, BOLL, BOP1, BPIFB4, BRAP, BRD2, BRD9, BRMS1L, BRWD1, BRWD3, BTBD8, BTK, BUD13, C10orf120, C11orf21, C14orf180, C16orf54, C16orf95, C19orf25, C1QA, C1QL3, C1QTNF12, C1orf116, C1orf122, C1orf141, C1orf56, C20orf141, C2CD3, C2orf80, C4orf17, C4orf33, C4orf54, C5orf63, C8orf89, CA1, CA13, CABLES1, CABP1, CABP5, CACNA1F, CACNA1I, CACNA2D2, CADPS, CADPS2, CALU, CANT1, CAPN5, CAPN6, CAPS, CASP12, CASP5, CASQ1, CATSPERD, CAV1, CBFA2T2, CCDC116, CCDC158, CCDC170, CCDC180, CCDC60, CCDC74B, CCDC90B, CCER1, CCL27, CCNB3, CCNF, CCNH, CCNI2, CCNO, CCNT2, CCR10, CD248, CD33, CD4, CD58, CD8A, CD99L2, CDC37, CDCA7, CDH19, CDHR5, CDK4, CDKL4, CDKL5, CDON, CDRT4, CEACAM4, CEBPE, CEP104, CEP170, CEP192, CEP43, CEP72, CEPT1, CFAP100, CFAP107, CFAP141, CFAP410, CFAP46, CFAP47, CFAP61, CFAP91, CHD7, CHIT1, CHMP2B, CHRM5, CHRNA5, CHST1, CHST12, CHST7, CHST8, CIMAP1D, CIMAP2, CIMIP6, CKAP2L, CLCN6, CLCNKB, CLDND2, CLEC1B, CLEC4C, CLEC4F, CLEC6A, CLIC6, CLIP1, CLIP4, CMTM4, CMTM8, CMTR1, CNDP1, CNEP1R1, CNGB1, CNGB3, CNKSR2, CNPY1, CNST, CNTNAP2, COBL, COG8, COL16A1, COL21A1, COL28A1, COL4A3, COL4A4, COL4A5, COL4A6, COL6A2, COL7A1, COPZ2, CORO2A, CPA1, CPA2, CPNE7, CPT1C, CPXM1, CRABP2, CRACD, CRACDL, CREBRF, CRIP3, CRLS1, CRX, CRYBG2, CRYGN, CSN1S1, CSRNP3, CSTB, CT47B1, CTH, CTU1, CUL4B, CXorf66, CYB5R4, CYP2B6, CYP2D6, CYP4B1, CYP4F22, CYP4F3, CYP8B1, CYSLTR1, DACH2, DAOA, DBX2, DCAF4L2, DCAF8L1, DCLRE1A, DCPS, DDR1, DDX11, DDX19B, DDX31, DDX41, DDX49, DDX53, DDX60, DEF6, DENND4C, DEPDC7, DERL3, DES, DGAT2L6, DGKK, DGKZ, DHRS1, DIP2A, DIS3L2, DISP2, DISP3, DLC1, DLGAP3, DLL3, DLX6, DMAC2, DMC1, DMD, DMGDH, DMTF1, DMXL2, DNAH10, DNAH14, DNAH9, DNAJC1, DNAJC12, DNAJC24, DNASE1L1, DOCK11, DOCK9, DPP3, DPP7, DPPA2, DPYSL2, DRC12, DRD4, DRD5, DROSHA, DRP2, DTNBP1, DUSP15, DUT, DUXA, DYDC2, DYNAP, DYNC1H1, DYNC2LI1, DZIP1, ECRG4, ECT2L, EEF1D, EFCAB12, EFCAB7, EFHC2, EGF, EGFLAM, EHHADH, EID2, EID2B, EIF2A, EIF2AK2, EIF3C, ELF4, ELOVL5, EMB, EMC7, EME1, EML5, EP300, EPB41L1, EPHB2, EPS8L1, EPX, ERC2, ERCC2, ERCC6L, ERICH3, ERICH6, ERICH6B, ERMP1, ERN2, ESYT3, ETV1, EXOC3L4, EXPH5, EXTL1, F8, FAAH2, FAH, FAM117B, FAM120C, FAM124A, FAM13A, FAM178B, FAM180B, FAM217A, FAM221A, FAM237A, FAM25G, FAM47B, FAM53A, FAN1, FANCB, FANCD2OS, FARSA, FASTKD4, FAT2, FBRS, FBXL17, FBXO2, FBXO27, FBXO36, FBXO38, FBXO4, FCN1, FCRL6, FCRLA, FDFT1, FECH, FER1L5, FERRY3, FETUB, FGD1, FGF7, FGFR3, FHAD1, FKBP15, FLNA, FLOT2, FMNL2, FMO2, FOCAD, FOLH1, FOXC1, FOXD4L5, FOXL2NB, FOXO4, FOXR1, FOXR2, FOXRED2, FRAS1, FRAT2, FREM2, FREM3, FRMD4B, FRMPD2, FRMPD3, FRMPD4, FSCN3, FSTL5, FTMT, G6PD, GAB3, GABBR2, GABRE, GABRQ, GAD1, GAL3ST2, GALNT3, GANC, GASK1A, GATA4, GATA6, GCM2, GDA, GDF11, GDPD2, GDPGP1, GFM1, GIMAP4, GIMAP7, GJA4, GJB3, GJB7, GJC3, GLG1, GLP2R, GLS2, GNAS, GOLGA6L9, GOPC, GPATCH2L, GPATCH4, GPBP1L1, GPC4, GPKOW, GPR101, GPR135, GPR153, GPR173, GPR34, GPR50, GPR55, GPRASP1, GPRIN3, GPX4, GRIA3, GRIA4, GRIK4, GRIN3B, GRIP1, GRIPAP1, GRK1, GSC, GSDME, GSPT2, GSTP1, GSX1, GTF3C1, GTPBP2, GUCY2F, H2BW1, HAPLN2, HASPIN, HAUS6, HAUS7, HCFC1, HCN2, HDAC10, HDAC6, HDHD5, HDX, HEATR1, HEATR4, HELQ, HEMGN, HEMK2, HEPACAM2, HEPH, HERC6, HHIPL2, HIC2, HLA-DPA1, HNF4A, HNRNPCL1, HOATZ, HOMER2, HOXA1, HP, HPR, HS3ST5, HS3ST6, HS6ST2, HSD11B1L, HSPBAP1, HTATSF1, HTR1E, HTR2A, HTR2B, HTR3A, HTR3C, HTR4, HUWE1, HYOU1, HYPK, IBA57, IDH1, IFIT2, IFRD1, IGFBPL1, IGFL4, IGHMBP2, IGLON5, IGSF1, IGSF21, IL17RC, IL18BP, IL36R, IL6ST, IMMP2L, INCENP, INMT, INO80E, IQCF2, IQSEC2, IRAG2, IRAK1, IRS4, IRX4, ISM2, ITGB1, ITIH6, ITPR2, ITPRID2, IVL, IWS1, IYD, IZUMO3, JPH1, KALRN, KAT2A, KATNB1, KBTBD3, KBTBD6, KBTBD7, KCNA10, KCND1, KCNH5, KCNIP3, KCNK17, KCNK7, KDM4E, KHDRBS1, KIAA0513, KIAA0753, KIAA1210, KICS2, KIF21A, KIF22, KIF25, KLF9, KLHDC4, KLHL31, KLHL34, KLHL4, KLHL8, KLK4, KLLN, KLRC3, KLRG2, KMT2D, KPTN, KRABD2, KREMEN2, KRT32, KRT7, KRTAP10-9, KRTAP13-1, KRTAP19-3, KRTAP29-1, KRTAP4-1, KRTAP6-2, KYAT1, L1CAM, L3HYPDH, LAIR1, LAMA2, LAMB2, LAMP2, LARP6, LCE3A, LCE4A, LEKR1, LEMD1, LEMD2, LEP, LGALSL, LGI4, LHX5, LILRB3, LIM2, LINS1, LIPE, LLGL1, LMF1, LMO2, LMOD3, LNX1, LONRF3, LPAR5, LRCH2, LRRC24, LRRC25, LRRC3, LRRC38, LRRC4B, LRRC75B, LRTM3, LTB4R2, LTBP2, LTN1, LXN, LY86, LYLDT1, MAEL, MAGEA3, MAGEB16, MAGEB17, MAGEB2, MAGEC3, MAGED1, MAGED2, MAGEE1, MAGEE2, MAGI1, MAGIX, MALRD1, MAMLD1, MAMSTR, MAN2B2, MAP10, MAP1A, MAP3K15, MAP3K4, MAP7D2, MAP7D3, MAPK12, MAPRE2, MAST2, MATN4, MBD1, MBLAC1, MC4R, MCEMP1, MCF2, MCF2L2, MCM7, MCMDC2, MDGA2, MEA1, MECP2, MED12, MED14, MED23, MEI1, METTL24, MEX3C, MFSD2B, MFSD6L, MGMT, MICU3, MIEN1, MIF4GD, MIIP, MISO1, MITF, MLH3, MMP10, MMP11, MMP8, MMP9, MMRN2, MNMIP1, MORC4, MORN1, MOSPD2, MOV10L1, MPDZ, MPP2, MPZL3, MRC2, MRPL58, MRPS27, MRPS28, MRTFB, MS4A2, MSTN, MTCL1, MTCL3, MTMR8, MTNAP1, MTTP, MVB12A, MX2, MXRA5, MYBL2, MYCBP2, MYCBPAP, MYH7, NAA10, NAA38, NAAA, NACAD, NALF2, NANOS1, NAP1L2, NDE1, NDFIP2, NDUFB11, NECTIN1, NEFM, NEK6, NEU1, NEXMIF, NFAM1, NFIB, NFU1, NHS, NINL, NISCH, NKAP, NKRF, NKX2-5, NLGN3, NLRC4, NLRP7, NOA1, NOAZFP, NOD2, NOL4, NOSTRIN, NOTCH3, NOTUM, NOX1, NPFF, NPHP4, NPVF, NRG4, NRK, NRN1, NSUN6, NT5C, NUDT12, NUP155, NUP37, NUP85, NUP93, NWD1, NXNL1, OARD1, OCRL, ODAD3, OGFOD3, OMA1, OPHN1, OPLAH, OR10G3, OR10R2, OR10S1, OR10T2, OR10Z1, OR11G2, OR12D2, OR13A1, OR13C2, OR13D1, OR13F1, OR13G1, OR14A16, OR1L3, OR2A5, OR2AP1, OR2G3, OR2G6, OR2M3, OR2W3, OR2Y1, OR4A47, OR4B1, OR4C15, OR4D5, OR4D6, OR4K5, OR4S2, OR51E1, OR52A1, OR52R1, OR56B1, OR5B21, OR5D16, OR5H15, OR6A2, OR6K3, OR6P1, OR6V1, OR7G2, OR7G3, OR8B12, OR8D4, ORC4, OTOF, OTOG, OTUD5, OTULIN, OVOL1, OXGR1, P2RY4, P2RY6, P3H4, PABIR2, PABIR3, PADI3, PAK1IP1, PAK3, PALMD, PANX1, PARP15, PASD1, PCBP4, PCDH19, PCDHA11, PCDHA12, PCDHAC1, PCDHB13, PCNT, PCSK5, PCSK6, PCSK9, PDE1C, PDE7A, PDIK1L, PDS5B, PDX1, PDZD4, PDZK1IP1, PDZRN3, PEX6, PFKFB1, PGAM1, PGPEP1L, PHETA2, PHF19, PHF8, PHKA1, PHKA2, PIEZO1, PIF1, PIGP, PIH1D2, PIK3C2B, PINX1, PIP, PIP5KL1, PITHD1, PJA1, PKD1, PKD1L2, PKD1L3, PKDREJ, PKHD1L1, PKN1, PLA1A, PLA2G4E, PLAAT5, PLCB4, PLD6, PLEKHB1, PLEKHN1, PLIN4, PLK5, PLPPR4, PLS3, PLXNA3, PLXNB2, PLXNB3, PMVK, PNMA3, PNMA5, PNPLA3, PNPLA7, POGZ, POLA1, POLR1B, POLR1E, POLR3GL, POLRMT, POM121L12, POMT1, POMT2, PORCN, POTEC, PPFIBP1, PPIL6, PPP1R1A, PPP1R3A, PPP1R3F, PPP3CC, PPRC1, PRAMEF1, PRDX1, PRICKLE3, PRKAG2, PRND, PROK1, PRPF40A, PRPF8, PRR16, PRR23C, PRR36, PRRG3, PRRT3, PRSS16, PRUNE1, PRUNE2, PSMB10, PTCHD3, PTCHD4, PTDSS1, PTGDR, PTGER3, PTGES, PTGES3L, PTGFRN, PTGS2, PTK7, PTPN12, PTPN14, PTPN7, PTPRJ, PTPRM, PTPRO, PTPRZ1, PTTG1, PTX3, PTX4, PWWP3A, PWWP3B, PXDNL, PXMP2, PYCR2, PYGL, QRICH1, RAB11FIP1, RAB3GAP2, RAB41, RAB44, RAB4B, RABL2A, RADX, RAI1, RAI2, RAMP3, RANBP3, RASGRP2, RASSF5, RAVER1, RBBP8NL, RBFA, RBM19, RBM28, RBM47, RBM4B, RBMXL3, RBP5, RELN, RELT, REN, REPS2, RESF1, RETNLB, RFNG, RFX8, RGN, RGS13, RGS6, RHBDF1, RHBDL3, RIN2, RINL, RNF128, RNF169, RNF213, RNF217, RPAP1, RPF2, RPL28, RPRD2, RPS3, RPUSD1, RRP1B, RSBN1L, RSRP1, RTCB, RTL3, RTL4, RTL5, RTL9, RTP5, RUNDC3A, RUSC1, RXRA, S100A5, S100A8, SAAL1, SACK1C, SAGE1, SAMD9L, SARS2, SATL1, SBSPON, SCARA3, SCLY, SCN2A, SCOC, SCRN2, SDR9C7, SEC14L4, SEC61A2, SELENOK, SELENON, SELENOO, SELENOS, SEMA3C, SERPINA7, SERPINA9, SERPINF1, SETDB1, SETDB2, SFSWAP, SGSH, SH2B2, SH2D3A, SH2D4B, SH3KBP1, SH3PXD2A, SH3PXD2B, SHANK3, SHC3, SHF, SHISA7, SHLD2, SHLD3, SHQ1, SHROOM2, SHROOM4, SIGLEC1, SIK3, SLAMF9, SLC10A1, SLC10A7, SLC11A2, SLC16A14, SLC16A2, SLC16A8, SLC17A1, SLC23A3, SLC25A14, SLC25A34, SLC25A37, SLC25A42, SLC25A43, SLC25A45, SLC26A11, SLC26A3, SLC27A4, SLC28A1, SLC29A1, SLC30A7, SLC35A3, SLC35D1, SLC35D4, SLC35F2, SLC35G3, SLC35G4, SLC37A2, SLC3A2, SLC4A4, SLC6A13, SLC6A14, SLC7A13, SLCO1B1, SLFN5, SLIT1, SLITRK2, SMARCA1, SMARCA2, SMARCC2, SMARCE1, SMCHD1, SMIM8, SND1, SNRNP200, SNRPB, SNX21, SOST, SOWAHB, SOWAHD, SOX3, SPATA31H1, SPATA45, SPDYA, SPEGNB, SPEN, SPINK5, SPTAN1, SRPK3, SRPX, SRPX2, ST3GAL5, STAB1, STAB2, STAG3, STARD8, STAT6, STEAP1B, STEAP4, STS, STX6, SUCLG2, SUGP2, SULT1B1, SULT1C3, SULT2A1, SUMF2, SUMO3, SURF1, SYCE1, SYNE1, SYNE3, SYNE4, SYNM, SYNPO2, SYPL2, SYT4, SYTL4, SZT2, TAAR2, TAB3, TAC3, TAF1, TAF1C, TAF2, TAF7L, TANGO2, TAP2, TARBP1, TARS1, TBC1D26, TBC1D31, TBC1D8B, TBC1D9, TBKBP1, TBX22, TCEAL4, TCF4, TDRD12, TDRP, TEAD3, TENM1, TEX11, TEX13A, TEX22, TEX44, TFCP2L1, THBS2, THOC2, TIMCC, TIMD4, TJAP1, TJP2, TKTL1, TLCD3B, TLR7, TLR8, TMEM120B, TMEM130, TMEM164, TMEM176A, TMEM201, TMEM210, TMEM232, TMEM25, TMEM250, TMEM255A, TMEM255B, TMEM278, TMEM45B, TMEM82, TMEM8B, TMLHE, TMPRSS13, TMPRSS2, TMPRSS3, TNFAIP2, TNFRSF13B, TNFRSF25, TNKS2, TNNI1, TNNI3, TNRC18, TOP3A, TOR4A, TOX2, TPD52, TPP2, TRAF5, TRAPPC14, TRAPPC4, TRAPPC8, TREM1, TREM2, TRERF1, TREX2, TRIM22, TRIM25, TRIM65, TRIM69, TRMT10B, TRMU, TRO, TRPC5, TRPM4, TRPM8, TRRAP, TSBP1, TSNAXIP1, TSPAN19, TSPYL2, TSPYL6, TTC16, TTC23L, TTC24, TTC29, TTF1, TTL, TTLL4, TTN, TUBA3E, TUFM, TULP2, TULP3, TUSC3, TVP23C, TXNDC8, TYW3, UBA1, UBAP1, UBASH3A, UBE2U, UBXN10, UGT1A4, UMODL1, UNC93A, UNKL, UPF1, UPK2, UQCC1, USP11, USP26, USP43, USP50, USP6NL, USP9X, UTP14C, UTP15, UTP18, UTP23, UTS2B, UVSSA, VGLL1, VMA12, VMA22, VPS72, VPS8, VPS9D1, VSIG1, VSIG4, VWA5B1, VWDE, WDR24, WDR93, WDTC1, WFDC3, WFDC9, WIF1, WNK3, WNK4, WTIP, WWC3, XAF1, XPNPEP2, ZBTB20, ZBTB7C, ZC3H11A, ZC3H12B, ZC3H12D, ZC3HAV1L, ZFP3, ZFP64, ZFP90, ZFPM1, ZFX, ZIM2, ZMAT1, ZMPSTE24, ZMYM1, ZMYM3, ZNF10, ZNF107, ZNF157, ZNF182, ZNF185, ZNF208, ZNF221, ZNF227, ZNF229, ZNF266, ZNF275, ZNF280C, ZNF281, ZNF335, ZNF358, ZNF41, ZNF439, ZNF45, ZNF467, ZNF468, ZNF469, ZNF547, ZNF551, ZNF559, ZNF566, ZNF599, ZNF614, ZNF616, ZNF624, ZNF628, ZNF630, ZNF678, ZNF681, ZNF750, ZNF790, ZNF804B, ZNF808, ZNF843, ZNF860, ZNF90, ZNF93, ZNF98, ZNFX1, ZNG1E, ZNHIT3, ZNRD2, ZPBP2, ZRANB3, ZSCAN10, ZSCAN26, ZSWIM4, ZSWIM8, ZYG11B
